Paper: PMC7563876
Gene lists read by software from the paper's tables and supplementary files (Rummagene). Names were converted to human gene symbols, whatever the organism studied; row order is not kept.

Column: cancers-12-02496.nxml--RefGene
Caption: the binding energy for each target-drug interaction was generated (Figure 10 and Figure S3, **Table 4**)  Binding Energy for targets with their drugsXDHCA9ATICGAPDHSLC7A11
Genes (9): AKR1B10 ATIC CA9 GAPDH GMDS MMP11 PPIF SLC7A11 XDH

Column: cancers-12-02496.nxml--Target
Caption: the binding energy for each target-drug interaction was generated (Figure 10 and Figure S3, **Table 4**)  Binding Energy for targets with their drugsXDHCA9ATICGAPDHSLC7A11
Genes (5): ATIC CA9 GAPDH SLC7A11 XDH
